Paper: PMC12317381 (part 4 of 5)
Gene lists read by software from the paper's tables and supplementary files (Rummagene). Names were converted to human gene symbols, whatever the organism studied; row order is not kept.

Column: CAS-116-2317-s002.xlsx-Table_S1_Gene_Effect-Unnamed_32
Genes (970): AAMP AARS1 ABCB7 ABCE1 ABCF1 ABT1 ACTL6A ACTR10 ADAR AFG2B AFG3L2 AIRIM AK6 ALDOA ALG1 ALG13 ALG2 ALYREF ANAPC1 ANAPC10 ANAPC11 ANAPC5 ANKLE2 ARCN1 ARF4 ARFRP1 ARIH1 ARL2 ARMC7 ATP2C1 ATP5F1A ATP5F1B ATP5F1C ATP5F1D ATP5MF ATP6AP1 ATP6V0C ATP6V0D1 ATP6V1A ATP6V1B2 ATP6V1C1 ATP6V1E1 ATP6V1F ATR AURKA AURKB BANF1 BARD1 BCAS2 BCCIP BIRC5 BNIP1 BOP1 BRCA1 BRD4 BRF1 BRF2 BTF3 BUB3 BUD23 BUD31 BYSL C19orf53 CAPRIN1 CAPZB CARS1 CCND1 CCNH CCNK CCT2 CCT3 CCT4 CCT5 CCT6A CCT8 CDC123 CDC16 CDC20 CDC23 CDC27 CDC37 CDC42 CDC45 CDC5L CDC7 CDC73 CDCA8 CDH11 CDK1 CDK4 CDK7 CDK9 CDT1 CEBPZ CENATAC CENPA CENPK CENPN CENPW CFAP298 CHAF1B CHEK1 CHERP CHMP2A CHMP3 CHMP4B CHMP6 CHMP7 CHORDC1 CIAO1 CIAO2B CIAO3 CIAPIN1 CINP CIP2A CKAP5 CLNS1A CLP1 CLTC CMTR1 CNOT3 COG1 COG3 COG8 COPA COPB1 COPB2 COPG1 COPS2 COPS4 COPS5 COPS6 CPSF2 CPSF3 CPSF4 CRCP CRNKL1 CSE1L CSNK1A1 CSTF3 CTCF CTDP1 CTNNBL1 CTU1 CTU2 CWC22 DAD1 DAP3 DARS1 DBR1 DCLRE1B DCTN6 DDA1 DDB1 DDX10 DDX11 DDX18 DDX20 DDX21 DDX23 DDX24 DDX27 DDX41 DDX42 DDX47 DDX49 DDX51 DDX54 DDX56 DDX59 DENR DHDDS DHPS DHX15 DHX16 DHX33 DHX36 DHX37 DHX8 DHX9 DIMT1 DKC1 DNAAF10 DNAJA3 DNAJC19 DNM2 DNMT1 DOHH DONSON DPAGT1 DR1 DTL DTYMK DUT DYNC1H1 DYNC1I2 DYNLRB1 EBNA1BP2 ECD ECT2 EEF1A1 EEF1B2 EEF2 EFL1 EFTUD2 EIF1 EIF1AD EIF1AX EIF2B2 EIF2B3 EIF2B4 EIF2S1 EIF2S2 EIF2S3 EIF3A EIF3B EIF3D EIF3F EIF3G EIF3I EIF3M EIF4A1 EIF4A3 EIF4E EIF4G1 EIF5 EIF5A EIF6 ELAC2 ELL ELOB ELOC ELOF1 ELP1 ELP5 ELP6 EPRS1 ERCC3 ERH ESPL1 ETF1 EWSR1 EXOC3 EXOSC2 EXOSC3 EXOSC4 EXOSC6 EXOSC7 EXOSC8 EXOSC9 FAAP24 FANCA FANCI FANCL FARSB FAU FCF1 FIP1L1 FLI1 FTSJ3 GABPA GABPB1 GAPDH GARS1 GEMIN5 GET3 GGPS1 GGTLC2 GINS1 GINS2 GINS4 GMPPB GNB1L GNL2 GNL3L GPKOW GPN2 GPX4 GRPEL1 GRWD1 GTF2A2 GTF2B GTF2E1 GTF2E2 GTF2H3 GTF3C1 GTF3C5 GTPBP4 GUK1 H2AC15 H2AC17 H2AX H2BC11 H2BC15 H2BC4 H2BC6 H2BC9 H3C8 HAPSTR1 HARS1 HAUS1 HAUS4 HAUS5 HAUS7 HCFC1 HDAC3 HEATR1 HINFP HIRA HJURP HMGCS1 HNRNPC HNRNPK HNRNPL HNRNPU HSP90AB1 HSPA14 HSPA9 HSPD1 HSPE1 HUWE1 HYOU1 IARS1 IGBP1 IK ILF2 ILF3 IMP3 IMP4 INCENP INTS1 INTS11 INTS2 INTS3 INTS4 INTS7 INTS9 IPO11 IPO13 ISG20L2 ISY1 KARS1 KAT8 KIDINS220 KIF11 KPNB1 LARS1 LAS1L LCE1F LCE2C LIG1 LONP1 LRR1 LSG1 LSM10 LSM11 LSM2 LSM3 LSM4 LSM5 LSM7 LSM8 LTO1 LTV1 LUC7L3 LYRM4 MAD2L1 MAD2L2 MAK16 MARS1 MARS2 MCM2 MCM3AP MCM4 MCM5 MCM6 MCM7 MCPH1 MDM2 MDN1 MED11 MED14 MED18 MED20 MED27 MED30 MED31 MED4 MED6 METAP1 METTL16 MFAP1 MIS12 MMS19 MMS22L MOCS3 MPHOSPH10 MRPL21 MRPL34 MRPL43 MRPL57 MRPS5 MRTO4 MSTO1 MT1E MTBP MTOR MTREX MYC MZT1 NAA15 NAA20 NAA50 NACA NAPA NARS1 NAT10 NCAPD2 NCAPG NCAPH NCBP1 NCBP2 NDC1 NDC80 NDUFA13 NDUFB10 NDUFB7 NDUFB9 NDUFC2 NEDD1 NEDD8 NELFA NELFB NELFCD NFS1 NIFK NIP7 NKAP NLE1 NMT1 NOB1 NOL10 NOL12 NOL6 NOL9 NOP10 NOP16 NOP2 NOP56 NOP58 NOP9 NOPCHAP1 NPAT NPLOC4 NPM1 NRDC NRF1 NSA2 NSF NSMCE1 NSMCE3 NUBP1 NUCLEOLIN NUDT21 NUF2 NUP133 NUP155 NUP214 NUP43 NUP50 NUP85 NUP88 NUP93 NUS1 NUTF2 OGT ORC6 OSGEP PABPC1 PABPN1 PAFAH1B1 PAK1IP1 PAM16 PCBP1 PCBP2 PCF11 PCID2 PCNA PDCD2 PDE12 PDRG1 PELP1 PES1 PFDN2 PFDN5 PFDN6 PFN1 PGK1 PGS1 PHB1 PHB2 PHF5A PKMYT1 PLK1 PLK4 PMPCA PMPCB PNO1 PNPT1 POLA2 POLD1 POLD3 POLE POLE2 POLR1A POLR1B POLR1C POLR1F POLR2B POLR2C POLR2D POLR2E POLR2F POLR2H POLR2I POLR2L POLR3A POLR3B POLR3C POLR3H POLR3K POP1 POP4 POP5 PPA1 PPAN PPIL1 PPIL2 PPM1D PPP1R12A PPP1R8 PPP4C PPWD1 PRC1 PRELID1 PRELID3B PRIM1 PRMT1 PRMT5 PRPF19 PRPF31 PRPF38A PRPF38B PRPF8 PSMA1 PSMA2 PSMA3 PSMA4 PSMA5 PSMA6 PSMA7 PSMB1 PSMB2 PSMB3 PSMB4 PSMB5 PSMB6 PSMB7 PSMC1 PSMC2 PSMC3 PSMC4 PSMC5 PSMC6 PSMD11 PSMD12 PSMD13 PSMD14 PSMD2 PSMD3 PSMD4 PSMD6 PSMD7 PSMG1 PSMG2 PSMG3 PSMG4 PTPA PTPMT1 PTPN23 PUF60 PWP2 PYROXD1 RABGGTA RABGGTB RACGAP1 RACK1 RAD17 RAD51 RAD51C RAD51D RAD9A RAE1 RAN RANGAP1 RARS2 RBBP4 RBBP5 RBBP6 RBBP8 RBM14 RBM17 RBM22 RBM25 RBM28 RBM39 RBM8A RBMX RBMXL1 RBX1 RCC1 RCL1 RFC2 RFC3 RFC4 RFC5 RFWD3 RGP1 RHOQ RIC1 RINT1 RIOK2 RMI1 RMP64 RNF113A RNF168 RNF20 RNGTT RNMT RNPC3 RPA1 RPA2 RPA3 RPAIN RPF2 RPL10A RPL11 RPL12 RPL13 RPL13A RPL14 RPL15 RPL17 RPL18 RPL18A RPL19 RPL21 RPL22L1 RPL23 RPL23A RPL24 RPL26 RPL27 RPL27A RPL28 RPL3 RPL30 RPL31 RPL32 RPL35 RPL35A RPL36 RPL36A RPL36AL RPL37 RPL37A RPL38 RPL4 RPL5 RPL6 RPL7 RPL7A RPL7L1 RPL8 RPLP0 RPLP1 RPLP2 RPP14 RPP21 RPP30 RPP38 RPP40 RPS10 RPS11 RPS12 RPS13 RPS14 RPS15 RPS15A RPS16 RPS18 RPS19 RPS2 RPS20 RPS21 RPS23 RPS24 RPS25 RPS27A RPS29 RPS3 RPS4X RPS5 RPS6 RPS7 RPS8 RPS9 RPSA RPTOR RRM1 RRM2 RRN3 RRP12 RRP9 RRS1 RSL1D1 RTCB RUVBL1 RUVBL2 SACM1L SAE1 SAP18 SARS1 SART1 SART3 SASS6 SBDS SBNO1 SCAP SCFD1 SCYL1 SDAD1 SDE2 SEC13 SEC61A1 SEH1L SEM1 SENP6 SETDB1 SF1 SF3A1 SF3A2 SF3A3 SF3B1 SF3B2 SF3B3 SF3B4 SF3B5 SF3B6 SHQ1 SKIC8 SKP1 SLC35B1 SLC7A6OS SMARCA4 SMARCB1 SMC1A SMC2 SMC3 SMC4 SMC5 SMC6 SMG6 SMU1 SNAPC1 SNAPC2 SNAPC3 SNAPC4 SNAPC5 SNF8 SNRNP200 SNRNP25 SNRNP27 SNRPA1 SNRPB SNRPD1 SNRPD2 SNRPD3 SNRPF SNU13 SNUPN SNW1 SOD1 SPC24 SPC25 SPCS3 SPOUT1 SRBD1 SRP19 SRP54 SRP9 SRRM1 SRRT SRSF1 SRSF11 SRSF2 SRSF3 SRSF7 SS18L2 SSRP1 SSU72 STAMBP STX18 SUMO2 SUPT16H SUPT5H SUPT6H SUPV3L1 SYMPK SYS1 TAF1 TAF10 TAF1C TAF2 TAF6 TANGO6 TARDBP TARS1 TBCB TBCD TBL3 TCP1 TDP2 THAP1 THG1L THOC1 THOC2 THOC3 THOC5 THOC7 TICRR TIMELESS TIMM10 TIMM44 TINF2 TLK2 TNPO3 TOMM22 TOMM40 TONSL TOP1 TOP2A TOP3A TOPBP1 TP53RK TPR TPRKB TPT1 TPX2 TRAPPC1 TRAPPC11 TRAPPC3 TRIAP1 TRIM37 TRIM8 TRMT112 TRMT5 TRNT1 TSEN54 TSG101 TSLIG1 TSLIG3B TSR1 TSR2 TTC1 TTC27 TTF2 TUBB TUBD1 TUBG1 TUBGCP2 TUBGCP3 TUBGCP4 TUT1 TXN TXNL4A U2AF1 U2SURP UBA1 UBA2 UBA52 UBE2D3 UBE2I UBE2M UBE2N UBL5 UBTF UFD1 UNC50 UPF2 URB1 URB2 URI1 UROD USP1 USP10 USP18 USP36 USP5 USP7 USP9X UTP15 UTP18 UTP20 UTP4 UTP6 UXT VARS1 VCP VIRMA VMA12 VMA22 VPS25 VPS28 VPS37A VPS52 VPS53 WARS1 WDHD1 WDR1 WDR12 WDR18 WDR25 WDR3 WDR33 WDR36 WDR43 WDR48 WDR55 WDR7 WDR70 WDR74 WDR75 WDR77 WDR82 WEE1 WTAP XAB2 XPO1 XPR1 XRCC2 XRCC3 XRCC5 XRCC6 XRN1 XRN2 YAE1 YARS1 YARS2 YBX1 YKT6 YPEL5 YRDC ZBTB11 ZBTB35 ZCCHC9 ZFC3H1 ZNHIT2 ZNHIT3 ZPR1

Column: CAS-116-2317-s002.xlsx-Table_S1_Gene_Effect-Unnamed_34
Genes (925): AAMP AARS1 ABCB7 ABCE1 ABT1 ACIN1 ACTL6A ACTR10 ACTR2 ACTR6 ADSL AFG2A AFG2B AFG3L2 AHCTF1 AIRIM AKIRIN2 ALDOA ALG11 ALG13 ALG2 ALYREF ANAPC1 ANAPC10 ANAPC11 ANAPC2 ANAPC5 ANKLE2 AQR ARCN1 ARGLU1 ARIH1 ARL2 ARMC7 ATL2 ATP2A2 ATP5F1B ATP5F1C ATP5F1E ATP5MF ATP6V0C ATP6V0D1 ATP6V1A ATP6V1B2 ATP6V1C1 ATP6V1E1 ATP6V1H ATR AURKA AURKB BANF1 BANP BCAS2 BCL2L1 BCLAF1 BIRC5 BOP1 BRF1 BRF2 BUB1B BUB3 BUD23 BUD31 BYSL C19orf53 CARS1 CCNA2 CCND1 CCNH CCNK CCT2 CCT3 CCT4 CCT5 CCT6A CCT7 CCT8 CDAN1 CDC123 CDC16 CDC20 CDC23 CDC27 CDC37 CDC42 CDC45 CDC5L CDC6 CDC7 CDC73 CDCA8 CDK1 CDK4 CDK7 CDK9 CDT1 CEBPZ CENPK CENPN CENPP CENPW CFAP298 CFL1 CHAF1A CHAF1B CHCHD4 CHD4 CHEK1 CHMP2A CHMP4B CHMP6 CIAO1 CIAO3 CIAPIN1 CINP CKAP5 CLNS1A CLP1 CLSPN CLTC CMPK1 CMTR1 CNOT3 COPA COPB1 COPB2 COPE COPG1 COPS2 COPS4 COPS5 COPZ1 CPSF2 CPSF3 CPSF4 CRCP CRKL CRNKL1 CSE1L CSNK2B CSTF1 CSTF3 CTDP1 CTNNBL1 CTR9 CUL3 CWC22 DAD1 DARS1 DBF4 DBR1 DCTN4 DCTN5 DCTN6 DDB1 DDOST DDX10 DDX18 DDX20 DDX21 DDX41 DDX47 DDX49 DDX54 DDX56 DDX59 DHDDS DHFR DHX15 DHX16 DHX33 DHX37 DHX8 DHX9 DIMT1 DKC1 DMAP1 DNAJA3 DNAJC17 DNM2 DONSON DPAGT1 DR1 DTL DTYMK DUT DYNC1H1 DYNC1I2 DYNLRB1 ECD ECT2 EEF1G EEF2 EFTUD2 EIF1 EIF1AD EIF2B2 EIF2B3 EIF2B4 EIF2B5 EIF2S1 EIF2S2 EIF2S3 EIF3A EIF3B EIF3D EIF3E EIF3F EIF3I EIF4A1 EIF4A3 EIF4E EIF4G2 EIF5 EIF5A EIF6 ELAC2 ELL ELP5 EPRS1 ERCC3 ERH ESPL1 ETF1 ETV6 EWSR1 EXOSC2 EXOSC3 EXOSC4 EXOSC6 EXOSC8 FARSB FAU FBXO5 FEN1 FIP1L1 FTSJ3 FXN GAPDH GARS1 GEMIN6 GGPS1 GGTLC2 GINS1 GINS2 GINS3 GINS4 GNB1L GNL2 GNL3 GNL3L GPKOW GPN1 GPN2 GPN3 GPS1 GPX4 GRPEL1 GSPT1 GTF2A2 GTF2B GTF2E1 GTF2E2 GTF2H3 GTPBP4 GUK1 H2AC15 H2AC17 H2AZ1 H2BC11 H2BC4 H2BC6 H3-3A HARS1 HAUS1 HAUS3 HAUS4 HAUS5 HAUS6 HCFC1 HDAC3 HEATR1 HEMK2 HINFP HMGCR HMGCS1 HNRNPC HNRNPH1 HNRNPK HNRNPL HNRNPM HSPA5 HSPA9 HSPD1 HSPE1 HUS1 HYOU1 IARS1 IFITM3 IGBP1 IGF1R IK ILF2 IMP3 IMP4 INCENP INTS11 INTS2 INTS3 INTS5 INTS8 INTS9 IPO11 IPO13 IPO7 IRS2 ISCA2 ISCU ISG20L2 ISY1 KANSL1 KANSL2 KARS1 KAT8 KIF11 KIF23 KIN KPNB1 KRI1 KRR1 LARS1 LETM1 LONP1 LRR1 LSG1 LSM2 LSM3 LSM4 LSM5 LSM6 LSM7 LSM8 LTO1 LTV1 LUC7L3 LYRM4 MAD2L1 MAK16 MARCHF5 MARS1 MARS2 MASTL MAT2A MAU2 MCL1 MCM2 MCM3AP MCM4 MCM5 MCM7 MDN1 MED11 MED14 MED17 MED18 MED20 MED21 MED22 MED27 MED28 MED30 MED31 MED4 MED6 MED8 METAP1 METTL16 MFAP1 MIS12 MMS22L MNAT1 MPHOSPH10 MRPS5 MRTO4 MTBP MTOR MTREX MYC MZT1 NAA50 NAPA NARS1 NAT10 NCAPD2 NCAPG NCAPH NCBP1 NCBP2 NDC80 NEDD1 NEDD8 NELFB NFS1 NHLRC2 NIFK NIP7 NKAP NMD3 NOC4L NOL10 NOL6 NOL7 NOL8 NOL9 NOP10 NOP14 NOP16 NOP2 NOP56 NOP58 NPAT NPLOC4 NRDE2 NRF1 NSA2 NSF NSL1 NSMCE3 NUBP1 NUDT21 NUF2 NUFIP1 NUP133 NUP155 NUP160 NUP205 NUP214 NUP43 NUP50 NUP62 NUP85 NUP88 NUP93 NUP98 NUS1 NUTF2 NVL NXF1 NXT1 OGT OIP5 ORC1 ORC6 PABPN1 PAFAH1B1 PAK1IP1 PAM16 PAXBP1 PCBP1 PCBP2 PCF11 PCID2 PCNA PDAP1 PDCD11 PDCD2 PDPK1 PDRG1 PELP1 PES1 PFDN2 PFDN6 PFN1 PGD PHAX PHB1 PHB2 PHF5A PKMYT1 PLK1 PLK4 PLRG1 PMF1 PMPCB PNN POLA2 POLD1 POLD2 POLD3 POLE POLE2 POLR1A POLR1B POLR1C POLR1F POLR2B POLR2C POLR2D POLR2E POLR2F POLR2G POLR2H POLR2I POLR2K POLR2L POLR3A POLR3B POLR3C POLR3F POLR3H POLR3K POMP POP1 POP4 POP5 PPA1 PPAN PPIL2 PPIL4 PPP1CB PPP1R10 PPP1R11 PPP2R1A PPP4C PPWD1 PRC1 PREB PRELID1 PRELID3B PRIM1 PRMT1 PRMT5 PRPF19 PRPF3 PRPF31 PRPF38A PRPF38B PRPF4 PRPF40A PRPF6 PRPF8 PSMA1 PSMA2 PSMA3 PSMA4 PSMA5 PSMA6 PSMA7 PSMB1 PSMB2 PSMB3 PSMB4 PSMB5 PSMB6 PSMB7 PSMC1 PSMC2 PSMC3 PSMC4 PSMC5 PSMC6 PSMD11 PSMD12 PSMD13 PSMD14 PSMD2 PSMD3 PSMD4 PSMD6 PSMD7 PSMG1 PSMG2 PSMG3 PSMG4 PSTK PTPN23 PUF60 PWP2 QARS1 RABGGTA RABGGTB RAC1 RACGAP1 RACK1 RAD1 RAD21 RAD51 RAD9A RAE1 RAN RANBP1 RANGAP1 RARS2 RBBP4 RBBP5 RBBP6 RBM14 RBM17 RBM19 RBM22 RBM39 RBM8A RBMX RBX1 RCC1 RCL1 RFC3 RFC4 RFC5 RHOQ RINT1 RIOK1 RIOK2 RMI1 RMP64 RNF113A RNGTT RNMT RNPC3 RNPS1 ROMO1 RPA1 RPA2 RPA3 RPAIN RPAP1 RPAP2 RPF2 RPL10A RPL11 RPL12 RPL13 RPL14 RPL17 RPL18 RPL18A RPL19 RPL23 RPL24 RPL26 RPL27 RPL27A RPL3 RPL30 RPL31 RPL32 RPL35 RPL36 RPL37 RPL37A RPL38 RPL4 RPL5 RPL7 RPL7A RPL8 RPL9 RPLP0 RPLP1 RPLP2 RPN2 RPP21 RPP30 RPP38 RPS11 RPS12 RPS13 RPS14 RPS15 RPS15A RPS16 RPS17 RPS18 RPS19 RPS20 RPS21 RPS23 RPS24 RPS25 RPS27A RPS28 RPS29 RPS3 RPS3A RPS4X RPS5 RPS6 RPS7 RPS8 RPS9 RRM1 RRM2 RRP12 RRP15 RRS1 RSL1D1 RSL24D1 RTF2 RTTN RUVBL1 RUVBL2 SACM1L SAE1 SAP18 SAP30BP SARS1 SART3 SBNO1 SCFD1 SDAD1 SDE2 SEC13 SEC61A1 SEC61G SEH1L SEM1 SENP6 SEPHS2 SEPSECS SETD1A SETDB1 SF1 SF3A1 SF3A2 SF3A3 SF3B1 SF3B2 SF3B3 SF3B4 SF3B5 SF3B6 SFPQ SIN3A SKP1 SLC35B1 SLC39A7 SLU7 SMC1A SMC3 SMC4 SMG5 SMG7 SMU1 SNAP23 SNAPC1 SNAPC2 SNAPC3 SNAPC4 SNAPC5 SNRNP200 SNRNP25 SNRNP27 SNRNP35 SNRNP70 SNRPA1 SNRPB SNRPC SNRPD1 SNRPD2 SNRPE SNRPF SNRPG SNU13 SNUPN SNW1 SOD1 SOS1 SPC24 SPC25 SPCS2 SPCS3 SPDL1 SPOUT1 SPRTN SRBD1 SRCAP SRP19 SRP54 SRP68 SRP9 SRPRA SRRT SRSF1 SRSF11 SRSF2 SRSF3 SRSF7 SS18L2 SSRP1 SSU72 STAMBP STX18 STX5 SUPT16H SUPT5H SUPT6H SYS1 TAF1B TAF1C TAF6 TANGO6 TARS1 TBCD TCP1 TEX10 TFIP11 TGS1 THAP1 THAP11 THOC2 THOC3 THOC5 THOC7 TICRR TIMELESS TIMM44 TINF2 TMA16 TMEM258 TNPO3 TOMM22 TOMM40 TONSL TOP2A TOP3A TOPBP1 TP53RK TPR TPT1 TPX2 TRA2B TRAPPC1 TRAPPC11 TRAPPC3 TRAPPC5 TRAPPC8 TRIAP1 TRMT112 TRNT1 TRRAP TSG101 TSLIG1 TSR1 TSR2 TTC1 TTC27 TTC4 TTF2 TUBA1B TUBB TUBG1 TUBGCP2 TUBGCP3 TUBGCP4 TUBGCP5 TUT1 TXN TXNL4A TXNRD1 TYMS U2AF1 U2AF2 U2SURP UBA1 UBA2 UBA52 UBE2D3 UBE2I UBE2L3 UBE2M UBE2N UBL5 UBTF UFD1 UPF2 URI1 USP36 USP39 USP5 USP8 UTP15 UTP18 UTP20 UTP25 UTP4 UTP6 UXT VARS1 VCP VMP1 VPS18 VPS25 VPS28 WARS1 WDHD1 WDR1 WDR12 WDR3 WDR33 WDR43 WDR5 WDR55 WDR74 WDR75 WDR77 WDR82 WEE1 XAB2 XPO1 XRCC5 XRCC6 XRN1 XRN2 YARS1 YBX1 YJU2 YKT6 YRDC ZBTB35 ZC3H8 ZMAT2 ZMAT5 ZNF207 ZNHIT2 ZPR1

Column: CAS-116-2317-s002.xlsx-Table_S1_Gene_Effect-Unnamed_36
Genes (882): AAMP AARS1 ABCB7 ABCE1 ABCF1 ACTL6A ACTR10 ACTR2 AFG3L2 AK6 ALDOA ALG11 ALG2 ALYREF ANAPC1 ANAPC10 ANAPC11 ANAPC2 ANAPC4 ANAPC5 ANKLE2 AQR ARCN1 ARIH1 ARL2 ARMC7 ATP1A1 ATP2A2 ATP6AP1 ATP6V0B ATP6V0C ATP6V0D1 ATP6V1A ATP6V1B2 ATP6V1C1 ATP6V1D ATP6V1E1 ATP6V1F ATP6V1H ATR AURKB BANF1 BCAS2 BCL2L1 BIRC5 BOP1 BRD4 BRF1 BRF2 BUB1B BUB3 BUD13 BUD23 BUD31 BYSL CACTIN CAPZB CARS1 CCDC86 CCNA2 CCNH CCNK CCT2 CCT3 CCT4 CCT5 CCT6A CCT7 CCT8 CDC123 CDC16 CDC20 CDC23 CDC27 CDC37 CDC42 CDC45 CDC5L CDC6 CDC7 CDC73 CDCA8 CDK1 CDK7 CDK9 CDT1 CEBPZ CENATAC CENPC CENPH CENPK CENPL CENPN CENPT CENPW CFAP298 CHAF1A CHAF1B CHCHD4 CHEK1 CHERP CHMP2A CHMP4B CHMP6 CHMP7 CIAO1 CIAO2B CIAO3 CKAP5 CKS1B CLK2 CLNS1A CLP1 CLSPN CLTC CNOT3 COG3 COPA COPB1 COPB2 COPE COPG1 COPS2 COPS3 COPS4 COPS5 COPS6 COPS8 COPZ1 COX17 CPSF2 CPSF3 CPSF4 CRCP CRNKL1 CSE1L CSTF3 CTCF CTDP1 CTNNBL1 CTR9 CUL3 CWC22 DAD1 DARS1 DBF4 DBR1 DCTN6 DDB1 DDOST DDX10 DDX18 DDX21 DDX27 DDX39B DDX3X DDX41 DDX46 DDX47 DDX49 DDX5 DDX51 DDX54 DDX55 DDX56 DDX59 DHDDS DHPS DHX15 DHX37 DHX8 DHX9 DIMT1 DKC1 DNAAF10 DNAJA3 DNAJC17 DNM2 DONSON DPAGT1 DSN1 DTL DTYMK DUT DYNC1H1 DYNC1I2 DYNLRB1 ECD ECT2 EEF1G EEF2 EFL1 EFTUD2 EIF1AD EIF1AX EIF2B2 EIF2B3 EIF2B4 EIF2B5 EIF2S1 EIF2S2 EIF2S3 EIF3A EIF3B EIF3D EIF3E EIF3F EIF3G EIF3H EIF3I EIF3M EIF4A1 EIF4A3 EIF4E EIF4G1 EIF5 EIF5A ELAC2 ELL ELOB ELOC ELP1 ELP3 EMC3 EPRS1 ERCC3 ERH ESPL1 ESS2 ETF1 EWSR1 EXOSC2 EXOSC3 EXOSC6 FAM133B FARSA FARSB FAU FCF1 FIP1L1 GAPDH GARS1 GBF1 GCN1 GEMIN2 GEMIN4 GEMIN5 GEMIN6 GGPS1 GINS1 GINS2 GINS3 GINS4 GNL2 GOSR2 GOT2 GPN1 GPN2 GPN3 GPS1 GPX4 GRPEL1 GTF2A2 GTF2B GTF2E1 GTF2E2 GTPBP4 GUK1 H2AC15 H2BC11 H2BC9 HARS1 HAUS1 HAUS2 HAUS3 HAUS4 HAUS5 HAUS6 HAUS7 HCFC1 HEATR1 HINFP HJURP HMGCS1 HNRNPC HNRNPH1 HNRNPK HNRNPL HNRNPM HNRNPU HSPA9 HSPD1 HSPE1 HTATSF1 HUWE1 HYOU1 IARS1 IFITM3 IGBP1 IK ILF2 ILF3 INCENP INTS1 INTS11 INTS2 INTS3 INTS5 INTS8 INTS9 IPO11 IPO7 IRS2 ISCU KANSL1 KANSL3 KARS1 KAT8 KIF11 KIF18A KIF23 KIF4A KIN KNL1 KPNB1 LARS1 LRR1 LSG1 LSM2 LSM3 LSM4 LSM5 LSM6 LSM7 LSM8 LTO1 LUC7L3 LYRM4 MAD2L1 MAD2L2 MAGOH MAK16 MARCHF5 MARS1 MASTL MAT2A MCL1 MCM2 MCM3 MCM3AP MCM4 MCM5 MCM7 MED1 MED11 MED14 MED20 MED22 MED26 MED27 MED28 MED30 MED31 MED4 MED6 MED7 MEPCE METAP1 METTL16 MFAP1 MIS12 MIS18BP1 MMS22L MPHOSPH10 MRPS5 MT1E MTBP MTREX MYC MZT1 NAA10 NAA15 NAA50 NAPA NARS1 NAT10 NCAPD2 NCAPG NCBP1 NCBP2 NDC80 NDOR1 NEDD1 NEDD8 NELFA NELFB NFS1 NIFK NIP7 NMD3 NMT1 NOB1 NOL6 NOL9 NOP10 NOP2 NOP56 NOP58 NPAT NPLOC4 NRDE2 NRF1 NSA2 NSF NSL1 NSMCE3 NUBP1 NUDT21 NUF2 NUP107 NUP133 NUP155 NUP160 NUP214 NUP85 NUP88 NUP93 NUS1 NUTF2 NXF1 OGT ORC1 ORC6 PABPN1 PAF1 PAFAH1B1 PAK1IP1 PAM16 PCBP1 PCBP2 PCF11 PCID2 PCNA PDCD2 PDPK1 PDRG1 PELP1 PES1 PFDN2 PFDN6 PFN1 PGK1 PHAX PHB1 PHB2 PHF5A PIK3CA PKMYT1 PLK1 PLRG1 PMF1 PMPCA PMPCB POLA2 POLD1 POLD2 POLD3 POLE POLE2 POLR1A POLR1B POLR1C POLR1F POLR2B POLR2C POLR2D POLR2E POLR2F POLR2G POLR2H POLR2I POLR2L POLR3A POLR3B POLR3C POLR3E POLR3F POLR3H POLR3K POP1 POP5 PPAN PPIL2 PPP1CB PPP1R10 PPP1R8 PPP2R1A PPP4C PPWD1 PRC1 PREB PRELID1 PRELID3B PRIM1 PRMT1 PRPF19 PRPF31 PRPF38A PRPF38B PRPF4 PRPF6 PRPF8 PSMA1 PSMA2 PSMA3 PSMA4 PSMA5 PSMA6 PSMA7 PSMB1 PSMB2 PSMB3 PSMB4 PSMB5 PSMB6 PSMB7 PSMC2 PSMC3 PSMC4 PSMC5 PSMC6 PSMD1 PSMD11 PSMD12 PSMD13 PSMD14 PSMD2 PSMD3 PSMD4 PSMD6 PSMD7 PSMG4 PTPN11 PTPN23 PUF60 PWP2 QARS1 RABGGTA RABGGTB RACGAP1 RACK1 RAD1 RAD17 RAD21 RAD51 RAE1 RAN RANGAP1 RBBP4 RBBP5 RBM14 RBM17 RBM22 RBM25 RBM39 RBM48 RBM8A RBMX RBX1 RCC1 RFC2 RFC3 RFC4 RFC5 RNF4 RNGTT RNMT RNPC3 RPA1 RPA2 RPA3 RPAIN RPAP1 RPAP2 RPAP3 RPF2 RPL10A RPL11 RPL12 RPL13 RPL14 RPL17 RPL18 RPL18A RPL19 RPL23 RPL24 RPL26 RPL27 RPL27A RPL3 RPL30 RPL31 RPL32 RPL35 RPL36 RPL37 RPL37A RPL38 RPL4 RPL5 RPL7 RPL7A RPL8 RPL9 RPLP0 RPLP1 RPLP2 RPS11 RPS12 RPS13 RPS14 RPS15 RPS15A RPS16 RPS17 RPS18 RPS19 RPS20 RPS21 RPS23 RPS24 RPS25 RPS27A RPS28 RPS29 RPS3 RPS3A RPS4X RPS5 RPS6 RPS7 RPS8 RPS9 RRM1 RRM2 RRP12 RRP15 RSL24D1 RTEL1 RTF2 RUVBL1 RUVBL2 SACM1L SAE1 SAP30BP SARS1 SART3 SBDS SBNO1 SCFD1 SDAD1 SDE2 SEC13 SEC61A1 SEC61G SEM1 SENP6 SEPHS2 SEPSECS SETD1A SF1 SF3A1 SF3A2 SF3A3 SF3B1 SF3B2 SF3B3 SF3B4 SF3B5 SF3B6 SFPQ SIN3A SKA2 SKA3 SKIC8 SKP1 SLC2A1 SLC35B1 SLC38A2 SLC39A7 SLC7A6OS SLU7 SMC2 SMC3 SMC4 SMC5 SMG5 SMG6 SMG7 SMNDC1 SMU1 SNAPC1 SNAPC2 SNAPC3 SNAPC4 SNAPC5 SNRNP200 SNRNP25 SNRNP35 SNRNP70 SNRPA1 SNRPB SNRPB2 SNRPD1 SNRPD2 SNRPE SNRPF SNRPG SNU13 SNUPN SNW1 SOD1 SON SPC24 SPC25 SPCS3 SPDL1 SPDYE1 SPOUT1 SPRTN SRBD1 SRCAP SRP19 SRP54 SRP68 SRP72 SRP9 SRPRA SRSF1 SRSF10 SRSF11 SRSF2 SRSF3 SRSF7 SS18L2 SSRP1 SSU72 STX18 STX5 SUPT16H SUPT5H SUPT6H SYMPK SYS1 TAF10 TAF1C TAF2 TAF5 TAF6 TAF8 TANGO6 TARDBP TARS1 TBCA TBCB TBCD TBCE TBL3 TCP1 TERF2 TFIP11 THAP1 THOC1 THOC2 THOC3 THOC7 TICRR TIMELESS TIMM10 TIMM23 TIPIN TMA16 TNPO3 TOMM20 TONSL TOP1 TOP2A TOP3A TOPBP1 TPR TPT1 TPX2 TRAPPC11 TRAPPC3 TRAPPC4 TRAPPC8 TRMT112 TRNT1 TRRAP TSEN54 TSG101 TSLIG1 TSR1 TSR2 TTC27 TUBA1B TUBB TUBG1 TUBGCP3 TUBGCP4 TUBGCP5 TUBGCP6 TUT1 TWNK TXN TXNL4A U2AF1 U2AF2 U2SURP UBA1 UBA2 UBA52 UBAP1 UBE2H UBE2I UBE2M UBE2N UBL5 UBTF UFD1 UPF2 URB2 URI1 USP18 USP37 USP39 USP5 USPL1 UTP15 UTP18 UTP20 UTP4 UXT VARS1 VCP VIRMA VMP1 VPS25 VPS28 WDHD1 WDR12 WDR18 WDR25 WDR3 WDR33 WDR43 WDR5 WDR55 WDR74 WDR75 WDR77 WDR82 WEE1 XAB2 XPO1 XRCC5 XRCC6 YARS1 YEATS2 YJU2 YJU2B YKT6 YPEL5 ZBTB11 ZBTB35 ZMAT2 ZMAT5 ZNF207 ZNF830 ZNHIT2 ZPR1

Column: CAS-116-2317-s002.xlsx-Table_S1_Gene_Effect-Unnamed_38
Genes (944): AAMP AARS1 AARS2 ABCB7 ABCE1 ABT1 ACTL6A ACTR10 ACTR1A ACTR2 ACTR6 ADSL AFG2B AFG3L2 AHCTF1 AHCY AIFM1 AIRIM AK6 ALDOA ALG14 ALG2 ALYREF ANAPC1 ANAPC11 ANAPC2 ANAPC4 ANKLE2 AQR ARCN1 ARIH1 ARL2 ARMC7 ARPC2 ATP2A2 ATP5F1A ATP5F1C ATP5F1D ATP6V0C ATP6V0D1 ATP6V1A ATP6V1B2 ATP6V1C1 ATP6V1E1 ATP6V1F ATR AURKA AURKB BANF1 BCAS2 BCL2L1 BMS1 BOP1 BRD4 BRF2 BRIX1 BUB1 BUB3 BUD23 BUD31 BYSL C19orf53 CACTIN CARS1 CCND1 CCNH CCNK CCT2 CCT3 CCT4 CCT5 CCT6A CCT7 CCT8 CDAN1 CDC123 CDC16 CDC20 CDC23 CDC27 CDC37 CDC42 CDC45 CDC5L CDC7 CDC73 CDCA8 CDIPT CDK1 CDK4 CDK7 CDK9 CDT1 CEBPZ CENPA CENPK CENPN CENPW CFAP20 CHAF1B CHCHD4 CHEK1 CHERP CHMP2A CHMP4B CHMP6 CHORDC1 CIAO1 CIAO2B CIAO3 CINP CKAP5 CLNS1A CLP1 CLTC CMPK1 CNOT3 COPA COPB1 COPB2 COPE COPS2 COPS4 COPS5 COPS6 COPS8 COPZ1 CPSF1 CPSF2 CPSF3 CPSF4 CPSF6 CRCP CRNKL1 CSE1L CSTF3 CTCF CTDP1 CTNNBL1 CTR9 CWC22 DAD1 DAP3 DARS1 DBR1 DCTN5 DCTN6 DDB1 DDX10 DDX18 DDX20 DDX21 DDX27 DDX41 DDX42 DDX47 DDX49 DDX51 DDX52 DDX54 DDX55 DDX56 DDX59 DHDDS DHPS DHX15 DHX33 DHX37 DHX8 DHX9 DIMT1 DKC1 DMAP1 DNAAF10 DNAJA3 DNAJC8 DNAJC9 DNLZ DNM2 DONSON DPAGT1 DPH3 DTL DTYMK DUT DYNC1H1 DYNC1I2 DYNLRB1 ECD ECT2 EEF1A1 EEF2 EEFSEC EFL1 EFTUD2 EIF1 EIF1AD EIF2B2 EIF2B3 EIF2B4 EIF2B5 EIF2S1 EIF2S2 EIF2S3 EIF3A EIF3B EIF3D EIF3E EIF3F EIF3G EIF3I EIF3M EIF4A1 EIF4A3 EIF4E EIF5 EIF5A EIF6 ELAC2 ELL ELOB ELP1 ELP3 ELP5 ELP6 EPRS1 ERCC2 ERH ESPL1 ESS2 ETF1 EWSR1 EXOSC2 EXOSC6 EXOSC8 FARS2 FARSB FAU FBL FCF1 FDPS FECH FEN1 FIP1L1 FLI1 FNTB FTSJ3 FURIN GAPDH GARS1 GEMIN4 GEMIN5 GEMIN6 GFER GFM1 GGPS1 GGTLC2 GINS1 GINS2 GMPPB GMPS GNB1L GNL2 GNL3 GPN2 GPN3 GPS1 GPX4 GRPEL1 GRWD1 GSPT1 GTF2A2 GTF2B GTF2E1 GTF2H3 GTF2H4 GTF3A GTF3C1 GTF3C4 GTF3C5 GTPBP4 GUK1 H2AZ1 H2BC11 H2BC15 H2BC4 HARS1 HAUS1 HAUS3 HAUS4 HAUS5 HAUS6 HAUS7 HCFC1 HEATR1 HINFP HJURP HMGCS1 HNRNPH1 HNRNPK HNRNPL HNRNPM HNRNPU HSCB HSD17B10 HSPA8 HSPA9 HSPD1 HSPE1 HYOU1 HYPK IARS1 IARS2 IGBP1 IGF1R IK ILF2 ILF3 IMP3 IMP4 INTS11 INTS2 INTS3 INTS4 INTS7 INTS9 IPO11 IRS2 ISCU ISY1 KANSL1 KANSL2 KARS1 KAT8 KIF11 KIF18A KIF23 KIN KNL1 KPNB1 LARS1 LARS2 LAS1L LCE2C LETM1 LIG1 LONP1 LRR1 LSG1 LSM11 LSM2 LSM3 LSM4 LSM5 LSM6 LSM7 LSM8 LTO1 LUC7L3 LYRM4 MAD2L1 MAD2L2 MAK16 MARS1 MARS2 MASTL MAT2A MAX MCM3 MCM4 MCM5 MCM6 MCM7 MDN1 MED11 MED14 MED17 MED18 MED20 MED22 MED30 MED31 MED4 MED7 METAP1 METTL14 METTL16 METTL3 MFN2 MIS12 MIS18A MMS19 MMS22L MPHOSPH10 MRPL21 MRPL41 MRPL43 MRPL49 MRPL55 MRPS11 MRPS12 MRPS14 MRPS21 MRPS23 MRPS35 MTBP MTG2 MTOR MTREX MVD MYC MZT1 NAA15 NAA50 NAE1 NAPA NARS1 NARS2 NAT10 NCAPD2 NCAPG NCBP1 NCBP2 NDC80 NDOR1 NDUFAB1 NEDD1 NEDD8 NELFB NELFCD NFS1 NGDN NHP2 NIFK NIP7 NKAP NMD3 NMT1 NOB1 NOC2L NOL10 NOL12 NOL6 NOL9 NOM1 NOP10 NOP16 NOP2 NOP56 NOP58 NOP9 NPLOC4 NRF1 NSA2 NSF NSL1 NSMCE3 NUBP1 NUBP2 NUDC NUDT21 NUF2 NUP155 NUP160 NUP54 NUP85 NUP88 NUS1 NUTF2 OGT OIP5 ORC1 ORC4 ORC6 OSGEP PABPC1 PABPN1 PAFAH1B1 PAK1IP1 PAM16 PARS2 PCBP1 PCBP2 PCID2 PCNA PDAP1 PDCD11 PDCD2 PDPK1 PDRG1 PELO PELP1 PES1 PFDN2 PFDN6 PGD PGK1 PGS1 PHB1 PHB2 PHF5A PKM PKMYT1 PLK1 PLK4 PMF1 PMPCA PMPCB PNPT1 POLD1 POLD2 POLD3 POLE POLE2 POLR1A POLR1B POLR1C POLR1F POLR2B POLR2C POLR2D POLR2F POLR2G POLR2H POLR2I POLR2L POLR3A POLR3B POLR3F POLR3H POLRMT POP1 POP4 POP5 PPA1 PPAN PPIL2 PPP1R11 PPP1R7 PPP1R8 PPP4C PPWD1 PRC1 PREB PRELID1 PRELID3B PRIM1 PRMT1 PRORP PRPF19 PRPF31 PRPF38A PRPF38B PRPF4 PRPF40A PRPF8 PSMA1 PSMA2 PSMA3 PSMA4 PSMA5 PSMA6 PSMA7 PSMB1 PSMB2 PSMB3 PSMB4 PSMB5 PSMB6 PSMC1 PSMC2 PSMC3 PSMC5 PSMC6 PSMD1 PSMD11 PSMD12 PSMD14 PSMD2 PSMD3 PSMD4 PSMD6 PSMD7 PSMG4 PSTK PUF60 PWP2 QARS1 RABGGTB RACGAP1 RACK1 RAD1 RAD17 RAD21 RAD51 RAD9A RAE1 RAN RANGAP1 RARS2 RBBP4 RBBP5 RBM17 RBM22 RBM25 RBM39 RBM8A RBMX RCC1 RCL1 RFC2 RFC3 RFC4 RFC5 RFT1 RINT1 RIOK1 RMI1 RMP64 RNF20 RNGTT RNMT RNPC3 RNPS1 ROMO1 RPA1 RPA2 RPA3 RPAP1 RPAP3 RPF2 RPL10A RPL11 RPL12 RPL13 RPL13A RPL14 RPL15 RPL17 RPL18 RPL18A RPL19 RPL21 RPL23 RPL23A RPL24 RPL26 RPL27 RPL27A RPL3 RPL30 RPL31 RPL32 RPL35 RPL35A RPL36 RPL36A RPL37 RPL37A RPL38 RPL4 RPL5 RPL6 RPL7 RPL7A RPL7L1 RPL8 RPLP0 RPLP1 RPLP2 RPP14 RPP21 RPP30 RPP38 RPP40 RPS11 RPS12 RPS13 RPS14 RPS15 RPS15A RPS16 RPS18 RPS19 RPS2 RPS20 RPS21 RPS23 RPS24 RPS25 RPS27A RPS29 RPS3 RPS4X RPS5 RPS6 RPS7 RPS8 RPS9 RPSA RRM1 RRM2 RRN3 RRP12 RRP9 RRS1 RSL1D1 RTCB RTF2 RUVBL1 RUVBL2 SACM1L SAE1 SAP30BP SARS1 SART3 SASS6 SBDS SBNO1 SCFD1 SDAD1 SDE2 SEC13 SEC61A1 SEH1L SEM1 SENP6 SEPHS2 SEPSECS SETD1A SF1 SF3A1 SF3A2 SF3A3 SF3B1 SF3B2 SF3B3 SF3B4 SF3B5 SF3B6 SFPQ SHQ1 SIN3A SKIC8 SLC25A26 SLC35B1 SLU7 SMC1A SMC2 SMC4 SMC5 SMC6 SMU1 SNAPC1 SNAPC2 SNAPC3 SNAPC4 SNAPC5 SNF8 SNRNP200 SNRNP25 SNRNP35 SNRNP40 SNRPA1 SNRPB SNRPD1 SNRPD2 SNRPD3 SNRPF SNU13 SNUPN SNW1 SOD1 SOD2 SPC24 SPC25 SPDL1 SPOUT1 SRBD1 SRCAP SRP14 SRP19 SRP54 SRP72 SRP9 SRPRB SRSF1 SRSF11 SRSF2 SRSF3 SRSF7 SS18L2 SSRP1 SSU72 STN1 STX5 SUPT16H SUPT5H SUPT6H SUPV3L1 TAF1B TAF1C TAF6 TAMM41 TANGO6 TARDBP TARS1 TBCA TBCB TBCD TBL3 TCP1 TELO2 TEX10 THAP1 THG1L THOC1 THOC3 THOC5 THOC7 TIMELESS TIMM10 TIMM13 TIMM29 TIMM9 TINF2 TNPO3 TOMM22 TOMM40 TONSL TOP2A TOP3A TOPBP1 TP53RK TPI1 TPR TPT1 TPX2 TRAIP TRAPPC1 TRAPPC11 TRAPPC3 TRAPPC8 TRIAP1 TRMT112 TRMT5 TRMT6 TRNT1 TRRAP TSEN54 TSLIG1 TSR1 TSR2 TTC27 TTC4 TTI1 TUBA1B TUBB TUBE1 TUBG1 TUBGCP2 TUBGCP3 TUBGCP4 TUBGCP5 TUBGCP6 TUT1 TWNK TXN TXNL4A TXNL4B U2AF1 U2AF2 U2SURP UBA1 UBA2 UBA3 UBA52 UBE2I UBE2N UBL5 UBTF UFD1 UPF2 URB1 URB2 URI1 UROD USP39 USP5 UTP15 UTP18 UTP20 UTP23 UTP25 UTP4 UTP6 UXT VARS1 VARS2 VBP1 VCP VMA22 VMP1 VPS25 VPS28 VRK1 WARS1 WARS2 WBP11 WDHD1 WDR12 WDR18 WDR3 WDR33 WDR36 WDR43 WDR5 WDR55 WDR7 WDR70 WDR74 WDR75 WDR77 WDR82 WEE1 XAB2 XPO1 XPO5 XRCC2 XRCC5 XRCC6 XRN2 YARS1 YARS2 YBX1 YJU2 YKT6 YRDC ZBTB11 ZBTB35 ZMAT2 ZNHIT2 ZNHIT3 ZPR1

Column: CAS-116-2317-s002.xlsx-Table_S1_Gene_Effect-Unnamed_40
Genes (900): AAMP AARS1 ABCE1 ABT1 ACTL6A ACTR10 ACTR2 AFG2B AFG3L2 AHCTF1 AIRIM AKIRIN2 ALDOA ALG11 ALG2 ALYREF ANAPC1 ANAPC10 ANAPC11 ANAPC2 ANAPC5 ANKLE2 AQR ARCN1 ARIH1 ARL2 ARMC7 ATP2A2 ATP5F1B ATP5F1E ATP5MF ATP6V0B ATP6V0C ATP6V0D1 ATP6V1A ATP6V1B2 ATP6V1C1 ATP6V1D ATP6V1E1 ATP6V1F ATR AURKA AURKB BANF1 BANP BIRC5 BMS1 BOP1 BRF1 BRF2 BRIX1 BUB1B BUB3 BUD23 BUD31 BYSL CACTIN CAPZB CARS1 CCND1 CCNH CCNK CCT2 CCT3 CCT4 CCT5 CCT6A CCT8 CDC123 CDC16 CDC20 CDC23 CDC26 CDC27 CDC40 CDC42 CDC45 CDC5L CDC6 CDC7 CDC73 CDCA8 CDK1 CDK4 CDK7 CDK9 CDT1 CENATAC CENPA CENPE CENPK CENPN CENPW CHAF1B CHD4 CHEK1 CHERP CHMP2A CHMP3 CHMP4B CHMP6 CIAO1 CIAO3 CIAPIN1 CKAP5 CLNS1A CLP1 CLTC CMTR1 CNOT3 COG1 COG3 COG8 COPA COPB1 COPB2 COPE COPG1 COPS2 COPS4 COPS5 COPS6 COPS8 COPZ1 COX17 CPSF1 CPSF2 CPSF3 CPSF4 CRCP CRNKL1 CSE1L CSTF1 CSTF3 CTCF CTDP1 CWC22 DAD1 DARS1 DBR1 DCTN4 DCTN5 DCTN6 DDB1 DDOST DDX10 DDX18 DDX20 DDX21 DDX23 DDX27 DDX3X DDX41 DDX42 DDX47 DDX49 DDX51 DDX52 DDX54 DDX55 DDX56 DDX59 DHDDS DHX15 DHX16 DHX37 DHX8 DIMT1 DKC1 DMAP1 DNAJA3 DNAJC11 DNAJC17 DNM2 DONSON DPAGT1 DSN1 DTL DTYMK DUT DYNC1H1 DYNC1I2 DYNLRB1 ECD ECT2 EEF1B2 EEF1G EEF2 EFL1 EFTUD2 EIF1AD EIF1AX EIF2B2 EIF2B3 EIF2B4 EIF2B5 EIF2S1 EIF2S2 EIF2S3 EIF3A EIF3B EIF3D EIF3E EIF3G EIF3I EIF3M EIF4A1 EIF4A3 EIF4E EIF4G1 EIF5 EIF5A EIF6 ELAC2 ELL ELOB ELOC ELP3 ELP5 ELP6 EPRS1 ERCC3 ERH ESPL1 ESS2 ETF1 EWSR1 EXOSC2 EXOSC3 EXOSC6 EXOSC7 EXOSC8 FAM133B FARSA FARSB FAU FBL FCF1 FIP1L1 FNTA GAPDH GBF1 GEMIN4 GEMIN5 GGPS1 GGTLC2 GINS1 GINS2 GINS3 GMPPB GMPS GNL2 GNL3 GOSR2 GPKOW GPN1 GPN2 GSPT1 GTF2A2 GTF2B GTF2E1 GTF2E2 GTF2H3 GTF3C1 GTPBP4 GUK1 H2AC15 H2AC16 H2BC11 H2BC15 H2BC4 H2BC9 H3-3A HARS1 HAUS1 HAUS3 HAUS4 HAUS5 HAUS6 HAUS7 HCFC1 HDAC3 HEATR1 HINFP HMGCS1 HNRNPC HNRNPH1 HNRNPK HNRNPL HNRNPU HSPA8 HSPA9 HSPD1 HSPE1 HYOU1 IARS1 IFITM3 IGBP1 IK ILF3 INCENP INTS11 INTS3 INTS6 INTS7 INTS8 INTS9 IPO11 IPO13 IPO7 ISCU ISG20L2 ISY1 KANSL1 KANSL3 KARS1 KAT8 KIF11 KIF18A KIF20A KIF23 KIN KNL1 KPNB1 KRTAP4-2 LARS1 LONP1 LRR1 LSM2 LSM3 LSM4 LSM5 LSM7 LSM8 LTO1 LUC7L3 MAD2L1 MAGOH MAK16 MARS1 MASTL MAT2A MCM2 MCM3AP MCM4 MCM5 MCM7 MDN1 MED11 MED14 MED20 MED22 MED28 MED29 MED30 MED31 MED4 MED6 MED7 MED8 MEPCE METTL16 MFAP1 MIS12 MIS18BP1 MMS22L MPHOSPH10 MRPL10 MRPL21 MRPL41 MRPL45 MRPL57 MRPS11 MRPS14 MRPS21 MRPS23 MTBP MTOR MTREX MVK MYC MZT1 NAA10 NAA15 NAA25 NAA50 NACA NARS1 NAT10 NCAPD2 NCAPG NCAPH2 NCBP1 NCBP2 NDC80 NDOR1 NEDD1 NEDD8 NELFB NELFCD NFS1 NFYB NFYC NIFK NIP7 NKAP NMD3 NOB1 NOL10 NOL6 NOL8 NOL9 NOP10 NOP14 NOP16 NOP2 NOP56 NOP58 NPAT NRBP1 NRDE2 NRF1 NSA2 NSF NSL1 NSMCE3 NUBP1 NUCLEOLIN NUDT21 NUF2 NUP107 NUP133 NUP205 NUP214 NUP85 NUP88 NUP93 NUS1 NUTF2 NVL NXF1 OGT ORC1 ORC6 OSGEP PABPC1 PABPN1 PAFAH1B1 PAK1IP1 PAM16 PAXBP1 PCBP1 PCBP2 PCF11 PCID2 PCNA PDCD11 PDRG1 PELP1 PES1 PFDN2 PFDN6 PGD PGK1 PHAX PHB1 PHB2 PHF5A PI4KA PISD PKM PKMYT1 PLK1 PLK4 PLRG1 PMF1 PMPCA PMPCB PNN POLA1 POLA2 POLD1 POLD3 POLE POLE2 POLR1A POLR1B POLR1C POLR1F POLR1H POLR2B POLR2C POLR2D POLR2E POLR2F POLR2G POLR2H POLR2I POLR2K POLR2L POLR3A POLR3B POLR3C POLR3F POLR3H POLR3K POP1 POP4 POP5 PPAN PPIA PPIL2 PPP1R10 PPP1R11 PPP2CA PPP4C PPWD1 PRC1 PREB PRELID1 PRELID3B PRIM1 PRMT1 PRPF18 PRPF19 PRPF31 PRPF38A PRPF38B PRPF4 PRPF6 PRPF8 PSMA1 PSMA2 PSMA3 PSMA4 PSMA5 PSMA6 PSMA7 PSMB1 PSMB2 PSMB3 PSMB4 PSMB5 PSMB6 PSMB7 PSMC1 PSMC2 PSMC3 PSMC4 PSMC5 PSMC6 PSMD1 PSMD11 PSMD12 PSMD13 PSMD14 PSMD2 PSMD3 PSMD4 PSMD6 PSMD7 PSMG3 PSMG4 PTPN23 PUF60 PWP2 QARS1 RABGGTA RABGGTB RACGAP1 RACK1 RAD1 RAD17 RAD21 RAD51 RAE1 RAN RANGAP1 RAP1B RBM14 RBM17 RBM22 RBM25 RBM39 RBM8A RBMX RBX1 RCC1 RCL1 RFC2 RFC3 RFC4 RFC5 RINT1 RNF113A RNGTT RNMT RNPC3 RNPS1 RPA1 RPA2 RPA3 RPAIN RPAP1 RPAP2 RPAP3 RPE RPF2 RPL10 RPL10A RPL11 RPL12 RPL13 RPL14 RPL17 RPL18 RPL18A RPL19 RPL23 RPL24 RPL26 RPL27 RPL27A RPL3 RPL30 RPL31 RPL32 RPL35 RPL36 RPL37 RPL37A RPL38 RPL4 RPL5 RPL7 RPL7A RPL8 RPL9 RPLP0 RPLP1 RPLP2 RPP14 RPP40 RPS11 RPS12 RPS13 RPS14 RPS15 RPS15A RPS16 RPS17 RPS18 RPS19 RPS20 RPS21 RPS23 RPS24 RPS25 RPS27A RPS28 RPS29 RPS3 RPS3A RPS4X RPS5 RPS6 RPS7 RPS8 RPS9 RRM1 RRM2 RRP12 RRP15 RRP9 RRS1 RSL1D1 RSL24D1 RTF2 RUVBL1 RUVBL2 SACM1L SAE1 SAP18 SAP30BP SARS1 SART3 SASS6 SBDS SBNO1 SCFD1 SDAD1 SDE2 SDHC SEC13 SEC61A1 SEC61G SEH1L SEM1 SENP6 SEPHS2 SETD1A SF1 SF3A1 SF3A2 SF3A3 SF3B1 SF3B2 SF3B3 SF3B4 SF3B5 SF3B6 SFPQ SKA3 SKP1 SLBP SLC25A3 SLC35B1 SLC39A7 SLC7A6OS SLU7 SMC2 SMC4 SMC5 SMC6 SMG5 SMU1 SNAPC1 SNAPC2 SNAPC3 SNAPC5 SNF8 SNRNP200 SNRNP25 SNRNP27 SNRNP35 SNRPA1 SNRPB SNRPC SNRPD1 SNRPD2 SNRPE SNRPF SNRPG SNU13 SNW1 SOD1 SPC24 SPC25 SPDL1 SPDYE1 SPOUT1 SRBD1 SRCAP SRFBP1 SRP19 SRP54 SRP68 SRP72 SRP9 SRSF1 SRSF11 SRSF2 SRSF3 SRSF7 SS18L2 SSRP1 SSU72 STRAP STX18 STX5 SUPT16H SUPT5H SUPT6H SUPV3L1 SYMPK SYS1 TAF1B TAF1C TAF6 TAF7 TARDBP TARS1 TBCB TBCD TBL3 TCP1 TFIP11 TGS1 THAP1 THOC1 THOC2 THOC3 THOC5 THOC7 TICRR TIMELESS TIMM10 TIMM44 TINF2 TNPO3 TOMM22 TOMM40 TONSL TOP1 TOP2A TOP3A TOPBP1 TPX2 TRAPPC1 TRAPPC11 TRAPPC3 TRAPPC4 TRAPPC8 TRIAP1 TRMT112 TRMT5 TRNT1 TRPM7 TRRAP TSEN54 TSG101 TSLIG1 TSR1 TSR2 TTC1 TTC27 TTI1 TUBA1B TUBB TUBG1 TUBGCP2 TUBGCP3 TUBGCP4 TUBGCP5 TUT1 TXN TXNL4A U2AF1 U2AF2 U2SURP UBA1 UBA2 UBA52 UBE2I UBE2L3 UBE2M UBE2N UBL5 UBTF UFD1 UPF1 UPF2 UQCRC2 URB1 USP36 USP39 USP5 USP8 USPL1 UTP15 UTP18 UTP20 UTP23 UTP25 UTP4 UXT VARS1 VCP VPS25 VPS28 WARS1 WDHD1 WDR1 WDR12 WDR18 WDR3 WDR33 WDR43 WDR46 WDR55 WDR74 WDR75 WDR77 WDR82 WEE1 XAB2 XPO1 XRCC5 XRCC6 XRN2 YARS1 YBX1 YJU2 YKT6 YRDC ZBTB11 ZMAT2 ZMAT5 ZNHIT2 ZPR1
